Paper: PMC13578304
Gene lists read by software from the paper's tables and supplementary files (Rummagene). Names were converted to human gene symbols, whatever the organism studied; row order is not kept.

Column: 41419_2026_9283_MOESM1_ESM.docx-0-Gene
Genes (9): AFP ALB FOXA2 NANOG POU5F1 RPS16 SERPINA1 SOX17 SOX2

Column: 41419_2026_9283_MOESM11_ESM.xlsx-Figure1-Figure1B
Genes (8): AFP ALB FOXA2 NANOG POU5F1 SERPINA1 SOX17 SOX2
